Paper: PMC11065959
Source: Rummagene, which extracts columns of genes from supplementary tables. Genes are given as human symbols even where the study used another organism, and not in the table's order.

Column: ab-23-0371.nxml-Table_1-Genes
Genes (5): GAPDH, HAS2, PTGS2, PTX3, TNFAIP6
